Paper: PMC5965872
Gene lists read by software from the paper's tables and supplementary files (Rummagene). Names were converted to human gene symbols, whatever the organism studied; row order is not kept.

Column: pone.0197659.s002.docx-0-Gene
Caption: AD brain (Fig 2, S1 Table) and 212 in the non-AD brain (Fig 2, **S2 Table**)  PrP23-114-interacting proteins in non-AD brain.(DOCX)  Click here for additional data file
Genes (203): AAK1, AASDHPPT, ACTN4, ADPRS, AHSA1, ALDH1L1, ALYREF, AMER2, ANK2, ANXA6, ANXA7, AP2A1, APEH, APPL1, AQP4, ARL3, ASPA, ATG4B, ATP5F1D, ATP6V1B2, BCAN, BCAS1, BCAT1, BLVRA, BLVRB, C11orf68, CALR, CAPS, CARHSP1, CARNS1, CCT8, CD99L2, CDKN1B, CLIC1, CLIC4, CLIP2, CLSTN1, CLTC, CNDP1, COA6, COMT, COPS4, COPS6, COX5A, CPLX1, CPLX2, CRK, CRKL, CZIB, DBN1, DDAH2, DFFA, DLAT, DLG3, DLG4, DNAJB2, DNPH1, ECHDC1, EEF1D, EEF2, EIF4H, EIF5A, ELOB, ELOC, EPB41L2, ETHE1, EZR, FBLN1, FBXO2, FBXO44, FDPS, FLNA, FLNC, FNTA, FTO, GANAB, GCA, GLRX3, GPHN, GPX1, GRB2, HDGF, HDHD2, HDHD3, HEBP2, HGS, HINT1, HINT2, HNRNPA2B1, HNRNPA3, HOMER1, HSP90B1, IDH3A, INPP1, IPO5, IPO7, IQGAP1, IRGQ, ISCA2, ITPK1, JMJD7, JPT1, KHSRP, KPNB1, LASP1, LGALS3BP, LZIC, MAG, MAP4, MAPK1, MAPK3, MAPRE2, MYL6, MYLK, NAA38, NAE1, NAGK, NAXE, NECAB1, NECAB2, NECAP2, NEFL, NENF, NSFL1C, NUCKS1, NUDCD2, NUDCD3, NUDT14, NUDT5, P4HB, PAFAH1B3, PCBD1, PDAP1, PDCD5, PITHD1, PPA1, PPM1A, PPM1B, PPP2R1A, PPP3CA, PRDX3, PRKAR2A, PRKAR2B, PTPRZ1, PYGB, QNG1, RAB6B, RAD23B, RBP1, RHOB, RMDN3, RPE, RTN1, SERPINB6, SETD7, SGTA, SGTB, SH3BGRL3, SLC1A3, SLC4A4, SMS, SORBS1, SRM, SSB, SSBP1, STIP1, STRAP, SULT4A1, SUOX, SYNPO, TANGO2, TAX1BP3, TBCA, THTPA, TIPRL, TJP2, TMOD2, TNC, TNR, TOLLIP, TOM1, TOM1L2, TPD52L2, TPM4, TPT1, TRIM2, TTC1, TUBA4A, TXN2, TXNDC17, TXNL1, U2AF2, UBA1, UBA3, UBE2Z, UQCRC1, USO1, VCP, VIM, WARS1, XPNPEP1, XRCC5, XRCC6

Column: pone.0197659.s004.docx-0-Gene
Caption: 2, S3 Table, while 129 proteins were exclusively found in AD brain (Fig 2, **S4 Table**)  PrP23-114-interacting proteins specific for AD brain.(DOCX)  Click here for additional data file
Genes (119): ACTN1, AFDN, AGAP3, AGL, AHCY, ALAD, ALDH5A1, ASRGL1, ATP1A1, ATP1A2, ATP1A3, ATP1B1, ATP2B1, ATP5F1A, ATP6V1A, BSN, C3, CAMK2A, CAMK2B, CAMK2D, CAMK2G, CAPZA1, CAPZB, CAST, CHGB, CIT, CLTB, COX6B1, CPE, CRABP1, CRYZL1, CSTF2, CTTN, CYB5R3, DDB1, DENR, DLG1, DLG2, DLST, DNAJA2, DPYSL5, DUT, EIF4A2, EIF4B, EPB41L1, EPS15L1, FGA, FKBP4, FUBP1, FXN, GJA1, GPM6A, HAPLN1, HDDC2, HNRNPH3, HRAS, HSPA4L, HSPBP1, IAH1, ISYNA1, L1CAM, LAMB2, LMNB2, LXN, MACF1, MAGI2, MAT2A, MAT2B, MATR3, MBLAC1, MSRB2, MTAP, NCAM1, NDRG4, NDUFS6, NIF3L1, NIT2, NPTX1, NQO2, PACSIN2, PAIP1, PDXP, PFAS, PGM3, PLCB1, PPA2, PPP3CB, PSMA5, PSMA6, PTGR2, PTPN11, RABL6, RALA, RPH3A, SCAMP1, SERPINB9, SERPINI1, SGIP1, SH3BGRL2, SH3KBP1, SLC4A10, SNRPD1, STX12, SYN2, SYNJ2BP, SYT1, TBC1D24, TFG, TLN1, TLN2, TPD52, TPP1, TRA2B, TSN, TTR, TWF2, TXNDC12, VAPA, WDR91

Column: pone.0197659.s003.docx-0-Gene
Caption: Table. Among those 104 were overlapping interactors found in both brain homogenates (Fig 2, **S3 Table**)  PrP23-114-interacting proteins overlapping in AD and non-AD brain.(DOCX)  Click here for additional data file
Genes (103): AAK1, ACTN4, ALDH1L1, AMER2, ANK2, ANXA6, ANXA7, AP2A1, APEH, AQP4, ATP5F1D, ATP6V1B2, BCAN, BCAS1, BCAT1, BLVRA, C11orf68, CARHSP1, CD99L2, CLIC1, CLIP2, CNDP1, COX5A, CRK, DBN1, DFFA, DLAT, DLG3, DLG4, DNPH1, EEF2, EPB41L2, EZR, FDPS, FLNA, FTO, GCA, GPHN, GPX1, GRB2, HDGF, HDHD2, HDHD3, HEBP2, HOMER1, IQGAP1, JMJD7, LASP1, LGALS3BP, MAG, MAPK1, MAPRE2, NAXE, NECAB1, NECAB2, NECAP2, NENF, NSFL1C, NUCKS1, NUDT14, NUDT5, P4HB, PCBD1, PDAP1, PITHD1, PPA1, PPM1A, PPP3CA, PRDX3, PRKAR2A, PTPRZ1, PYGB, QNG1, RBP1, RHOB, RMDN3, RTN1, SERPINB6, SGTA, SGTB, SLC1A3, SLC4A4, SORBS1, SRM, STIP1, SUOX, TANGO2, TBCA, THTPA, TIPRL, TNC, TNR, TOLLIP, TOM1L2, TPD52L2, TPM4, TPT1, TTC1, TXNDC17, TXNL1, U2AF2, UBE2Z, XPNPEP1

Column: pone.0197659.s001.docx-0-Gene
Caption: beads. In total we identified 233 N-PrP-binding partners in the AD brain (Fig 2, **S1 Table**)  PrP23-114-interacting proteins in AD brain.(DOCX)  Click here for additional data file
Genes (222): AAK1, ACTN1, ACTN4, AFDN, AGAP3, AGL, AHCY, ALAD, ALDH1L1, ALDH5A1, AMER2, ANK2, ANXA6, ANXA7, AP2A1, APEH, AQP4, ASRGL1, ATP1A1, ATP1A2, ATP1A3, ATP1B1, ATP2B1, ATP5F1A, ATP5F1D, ATP6V1A, ATP6V1B2, BCAN, BCAS1, BCAT1, BLVRA, BSN, C11orf68, C3, CAMK2A, CAMK2B, CAMK2D, CAMK2G, CAPZA1, CAPZB, CARHSP1, CAST, CD99L2, CHGB, CIT, CLIC1, CLIP2, CLTB, CNDP1, COX5A, COX6B1, CPE, CRABP1, CRK, CRYZL1, CSTF2, CTTN, CYB5R3, DBN1, DDB1, DENR, DFFA, DLAT, DLG1, DLG2, DLG3, DLG4, DLST, DNAJA2, DNPH1, DPYSL5, DUT, EEF2, EIF4A2, EIF4B, EPB41L1, EPB41L2, EPS15L1, EZR, FDPS, FGA, FKBP4, FLNA, FTO, FUBP1, FXN, GCA, GJA1, GPHN, GPM6A, GPX1, GRB2, HAPLN1, HDDC2, HDGF, HDHD2, HDHD3, HEBP2, HNRNPH3, HOMER1, HRAS, HSPA4L, HSPBP1, IAH1, IQGAP1, ISYNA1, JMJD7, L1CAM, LAMB2, LASP1, LGALS3BP, LMNB2, LXN, MACF1, MAG, MAGI2, MAPK1, MAPRE2, MAT2A, MAT2B, MATR3, MBLAC1, MSRB2, MTAP, NAXE, NCAM1, NDRG4, NDUFS6, NECAB1, NECAB2, NECAP2, NENF, NIF3L1, NIT2, NPTX1, NQO2, NSFL1C, NUCKS1, NUDT14, NUDT5, P4HB, PACSIN2, PAIP1, PCBD1, PDAP1, PDXP, PFAS, PGM3, PITHD1, PLCB1, PPA1, PPA2, PPM1A, PPP3CA, PPP3CB, PRDX3, PRKAR2A, PSMA5, PSMA6, PTGR2, PTPN11, PTPRZ1, PYGB, QNG1, RABL6, RALA, RBP1, RHOB, RMDN3, RPH3A, RTN1, SCAMP1, SERPINB6, SERPINB9, SERPINI1, SGIP1, SGTA, SGTB, SH3BGRL2, SH3KBP1, SLC1A3, SLC4A10, SLC4A4, SNRPD1, SORBS1, SRM, STIP1, STX12, SUOX, SYN2, SYNJ2BP, SYT1, TANGO2, TBC1D24, TBCA, TFG, THTPA, TIPRL, TLN1, TLN2, TNC, TNR, TOLLIP, TOM1L2, TPD52, TPD52L2, TPM4, TPP1, TPT1, TRA2B, TSN, TTC1, TTR, TWF2, TXNDC12, TXNDC17, TXNL1, U2AF2, UBE2Z, VAPA, WDR91, XPNPEP1

Column: pone.0197659.s005.docx-0-Gene
Caption: in AD brain (Fig 2, S4 Table) and 107 in non-AD brain (Fig 2, **S5 Table**)  PrP23-114-interacting proteins specific for non-AD brain.(DOCX)  Click here for additional data file
Genes (100): AASDHPPT, ADPRS, AHSA1, ALYREF, APPL1, ARL3, ASPA, ATG4B, BLVRB, CALR, CAPS, CARNS1, CCT8, CDKN1B, CLIC4, CLSTN1, CLTC, COA6, COMT, COPS4, COPS6, CPLX1, CPLX2, CRKL, CZIB, DDAH2, DNAJB2, ECHDC1, EEF1D, EIF4H, EIF5A, ELOB, ELOC, ETHE1, FBLN1, FBXO2, FBXO44, FLNC, FNTA, GANAB, GLRX3, HGS, HINT1, HINT2, HNRNPA2B1, HNRNPA3, HSP90B1, IDH3A, INPP1, IPO5, IPO7, IRGQ, ISCA2, ITPK1, JPT1, KHSRP, KPNB1, LZIC, MAP4, MAPK3, MYL6, MYLK, NAA38, NAE1, NAGK, NEFL, NUDCD2, NUDCD3, PAFAH1B3, PDCD5, PPM1B, PPP2R1A, PRKAR2B, RAB6B, RAD23B, RPE, SETD7, SH3BGRL3, SMS, SSB, SSBP1, STRAP, SULT4A1, SYNPO, TAX1BP3, TJP2, TMOD2, TOM1, TRIM2, TUBA4A, TXN2, UBA1, UBA3, UQCRC1, USO1, VCP, VIM, WARS1, XRCC5, XRCC6
